Source: Rummagene, which extracts columns of genes from supplementary tables. Genes are given as human symbols even where the study used another organism, and not in the table's order.

Genes (7): VAX1, BMP4, FGFR2, MYH9, MSX1, PDGFC, IRF6
Column: v1.xml-Table_1-Gene_Locus

Paper: PMC7398124
